Paper: PMC10139803
Source: Rummagene, which extracts columns of genes from supplementary tables. Genes are given as human symbols even where the study used another organism, and not in the table's order.

Column: 2942402.f1.docx-0-Supplementary_Table_1_Primers_used_in_this_research
Caption: Supplementary Table 1: primers used in this research  Click here for additional data file
Genes (5): ALDH1A1 CD44 GAPDH TRIM9 ZEB1
